Paper: PMC11984858
Source: Rummagene, which extracts columns of genes from supplementary tables. Genes are given as human symbols even where the study used another organism, and not in the table's order.

Column: ADVS-12-2413697-s001.docx-8-Gene
Genes (8): CD86, GAPDH, HSPA1A, IL10, IL6, MRC1, PECAM1, SOD2
